Paper: PMC11655728 (part 1 of 2)
Source: Rummagene, which extracts columns of genes from supplementary tables. Genes are given as human symbols even where the study used another organism, and not in the table's order.

Column: 12672_2024_1562_MOESM2_ESM.xlsx-Sheet1-Hs_EC_Skotheim
Genes (150): AASS, ACTG1, ADORA2B, APEH, ASH2L, ATG4B, ATIC, ATP12A, ATP5F1B, ATP5F1C, BCAT1, BFSP2, CALB1, CAMP, CAP1, CBR3, CBS, CCDC80, CCL26, CD9, CDC16, CNBP, COQ3, COX11, CR1, CSNK2B, CYTH1, DCPH1, DMD, DNMT3B, DNMT3L, DPPA4, EEF2, EIF3C, EIF4A1, EIF6, EPPK1, ERVH48-1, FABP5, FASTKD4, FBP1, FKBP4, FLVCR1, FRAT2, GAL, GAPDH, GDF3, GLDC, GZMB, HESX1, HLA-B, HLA-F, HM13, HMGN4, HSD17B4, HUS1, IFITM1, IFITM3, INA, JARID2, LDHA, LRRC47, LST1, MAN1C1, MAP2K1, MCL1, MEOX2, MGST1, MID1, MRPL15, MRPL18, MRPL37, MRPS23, MRS2, MT1A, MT1E, MT1F, MT1G, MT1H, MT1X, MT2A, MTHFD1, NANOG, NARS1, NCEH1, NDUFA9, NDUFAB1, NDUFB11, NLRP2, NLRP7, NUDC, OR11H2, PAICS, PDCL3, PFN1, PGK1, PIM2, PITPNC1, PLIN2, PLS3, PNRC2, POU5F1, PRDM14, PRDX1, PRDX3, PRIM2, PROM1, PRPS2, PSMB3, PSMD10, PSME3, RAD51AP1, RBM3, RPL18A, RPL28, RPL6, RRAS2, RTCB, SEMA6A, SLC25A16, SMS, SRSF3, SRSF7, SUCLA2, TEAD2, TEAD4, TERF1, TIGAR, TMPO, TPI1, TPST2, UBE2C, UPP1, UQCRH, UTP6, VSNL1, WARS1, WBP11, WDHD1, XPO1, YARS2, ZBTB2, ZNF107, ZNF138, ZNF195, ZNF432, ZNF589, ZNF684, ZNF79, ZNF816

Column: 12672_2024_1562_MOESM2_ESM.xlsx-Sheet1-Hs_ESC_EC_Sperger
Genes (618): ABCB7, ACHE, ACSS3, ACVR2B, ADA2, ADD2, ADGRL2, AKIRIN1, ALDH7A1, ALKBH7, ANKS6, AP1M2, AP1S2, APEH, APOB, APOC1, APOE, ARHGEF16, ARID3B, ARL2, ARL6IP1, ATIC, ATP5IF1, ATP5MC3, ATP5PD, ATXN10, AURKB, AUTS2, AXIN2, B3GAT1, B4GALNT3, B4GALNT4, BAK1, BASP1, BAX, BBC3, BCAT1, BCL9, BICD1, BIRC5, BMP7, BMPR1A, BOLA2, BPTF, BRWD1, BTC, BTF3L4, C1GALT1, CACHD1, CACNA2D2, CALB1, CALU, CAP2, CAPG, CAPZA2, CASP3, CBS, CCL2, CCNC, CCND2, CCNE1, CCNF, CD200, CD24, CD276, CDC14B, CDC25A, CDC6, CDCA5, CDCA7, CDH1, CDH3, CDIP1, CDK16, CHCHD1, CHEK2, CIB2, CITED4, CKS1B, CLDN10, CLDN7, CNIH4, CNKSR1, CNTNAP2, COA1, COX6B1, COX7C, COXFA4, CP, CPA3, CPXM1, CRABP1, CRABP2, CRISPLD1, CRMP1, CRYM, CSRP2, CTH, CTNNA1, CTNNBIP1, CXADR, CYP2S1, DCLK1, DCP2, DCPH1, DHX33, DIDO1, DLG3, DMAC1, DMKN, DNAAF10, DNAH11, DNAJB6, DNMT3A, DNMT3B, DPH6, DPPA4, DPY30, DSG2, DSP, DUSP16, E2F5, EDIL3, EFNA2, EFR3B, EHD3, EIF1, EIF2S3, EIF3K, EIF4EBP1, ENHO, ENO2, EPB41, EPCAM, EPHA1, ERBB2, ERBB3, ERRFI1, ETV1, ETV4, EXOSC7, EYA4, F2RL1, FABP5, FAM124A, FAM241B, FAXC, FBXO2, FCER1G, FGF12, FGF18, FGF2, FGFR1, FGFR2, FGFR3, FGFR4, FKBP4, FLAD1, FLVCR1, FNBP1L, FOXA3, FOXD3, FUBP1, FZD7, FZD8, GABARAPL1, GABRA1, GABRB3, GAL, GAP43, GCHFR, GCSH, GFPT2, GGT5, GGT7, GID8, GJA1, GLDC, GLI1, GLI2, GLI3, GLT1D1, GMNN, GNPDA1, GPC3, GPC4, GPM6B, GPR19, GPR27, GPRC5B, GRAMD1A, GRB7, GSTP1, GUCA1A, H3-3A, HACD3, HAPLN4, HELLS, HESX1, HEY2, HIC2, HINT1, HIP1, HK1, HMGA1, HMGB3, HMGCR, HNRNPAB, HNRNPU, HOOK1, HSBP1, HSD17B2, HSD17B4, HSPE1, HTR2A, HYCC1, ICMT, IFITM1, IGDCC3, IGF2BP1, IGF2BP2, IGFBPL1, IGSF3, IMPA2, INAVA, INPP5F, INTU, IRX2, ISX, ITM2C, JADE1, JARID2, JCHAIN, JPT2, KALRN, KAT8, KCNQ2, KDM2B, KDM4A, KIF26A, KIF3C, KLK8, KMT5B, KNOP1, KPNA2, KPNA6, KRAS, KRT19, KRT8, KRTCAP3, KYAT1, LAGE3, LAPTM4B, LARS1, LARS2, LBH, LDB3, LDHD, LEFTY2, LIMD2, LIN28B, LITAF, LMNB1, LMNB2, LOXL2, LPCAT1, LRATD2, LRRN1, LSM12, LSM7, LUM, LYPLA1, LYPLA2, M6PR, MACC1, MAGED4, MALSU1, MAP3K5, MAP7D3, MAPK1, MBD2, MBL2, MCAM, MCM2, MCM3, MCM4, MDK, MDN1, MED14, MED22, MED28, METTL13, MFAP2, MGST1, MID1, MLEC, MLF2, MLLT11, MON1B, MRPL11, MRPL12, MRPL15, MRPS16, MRPS21, MRPS26, MRPS34, MRS2, MSH2, MSL1, MT1F, MT1H, MT1M, MT1X, MTA3, MTARC1, MTF2, MTHFD2, MTMR9, MYBL2, MYCL, MYCN, MYH10, MYO10, N4BP3, NAP1L1, NASP, NAV2, NBPF15, NDUFA1, NDUFA13, NDUFAB1, NDUFB11, NDUFS5, NECTIN2, NEDD4L, NEFL, NELFB, NES, NFE2L3, NLE1, NLGN4X, NLN, NLRP2, NME2, NOP10, NOPCHAP1, NOTCH3, NR2F6, NRBP1, NTHL1, NTS, NUAK1, NUCKS1, NUDT1, NUDT15, NXN, OGDHL, OLFM1, ORC1, OSBPL6, OTX2, P3H3, PAICS, PAIP2B, PAK1, PALM2AKAP2, PARP1, PBX1, PBX3, PCDH1, PCNA, PDGFA, PDPN, PELI1, PFAS, PFKFB4, PFN1, PGD, PGM5, PHB1, PHB2, PIF1, PIM1, PIN4, PIPOX, PKIB, PLAAT3, PLCXD1, PLD2, PLEKHA8, PLN, PLS3, PMAIP1, PMEL, PNPLA4, POGLUT2, POLR2H, POLR3G, POLR3K, POP7, POSTN, POU5F1, PPAT, PPIA, PPIH, PPM1H, PPP1R1A, PPP2R1B, PPT2, PRDX1, PRDX2, PRDX5, PRELID1, PRICKLE1, PRIM2, PRKAB2, PRKX, PRMT1, PROM1, PRPS1, PRR5, PRSS8, PSMA2, PSMB2, PSMB6, PSRC1, PTAR1, PTBP1, PTK7, PTMA, PTMS, PTPRF, PTPRN, PTPRS, PTPRU, PTPRZ1, PTTG1, PUDP, PXDN, RAB34, RAB3B, RALY, RAMP2, RAP1GAP2, RASGEF1A, RASL11B, RBM47, RBMX, RBPMS, RBPMS2, RCC2, REST, RFC3, RHNO1, RLIM, RNASEH2A, RNF149, RNF175, RNF41, RPA3, RPL22, RPS10, RPS19, RPS21, RPS3, RPS6KA1, RPSA, RRAS2, RRP9, RUMY2, RYBP, SACK1D, SACK1H, SALL2, SAPCD2, SBK1, SC5D, SCAMP5, SCG3, SCG5, SCGB3A2, SCHIP1, SCNN1A, SDC4, SEC61A2, SELENON, SEMA4C, SEMA6A, SEPHS1, SERBP1, SERPINB8, SERPINB9, SERPINH1, SESN2, SET, SEZ6L2, SFTPC, SH2D2A, SHF, SHISA5, SINHCAF, SKA3, SLC16A1, SLC25A11, SLC25A29, SLC25A6, SLC29A1, SLC2A1, SLC2A3, SLC39A1, SLC39A10, SLC3A2, SLC6A6, SLCO1A2, SMS, SNRPB, SNRPF, SNRPN, SNX24, SNX27, SOCS1, SORL1, SOX13, SOX2, SOX4, SPINT1, SPINT2, SPON1, SPRY2, SPRY4, SRSF10, SSBP3, SSR4, ST6GAL1, ST8SIA1, STC2, STK17A, STK26, STK35, SYT6, TAC3, TALDO1, TBC1D16, TBCD, TCEA1, TCF7L1, TDG, TDRP, TEAD2, TEAD4, TENT5B, TERF1, TESMIN, TFAP2C, TGFB2, TGIF2, THOP1, THY1, TIMM17B, TLE1, TMEFF1, TMEM132A, TMEM169, TMEM50B, TMSB15B, TNC, TNFRSF8, TNNI3, TOMM40, TPM1, TRAF4, TRIAP1, TRNP1, TSPAN33, TSPAN6, TSR2, TTC19, UBE2C, UCHL1, UGP2, UNC13A, UNC5B, VASH2, VAV2, VCAN, VPS25, WBP1, WDHD1, WDR72, WFDC2, WNK2, WRNIP1, YARS1, YWHAG, ZBTB39, ZC4H2, ZDHHC18, ZDHHC5, ZFP82, ZFR2, ZIC2, ZIK1, ZMYM3, ZMYND8, ZNF217, ZNF232, ZNF281, ZNF286A, ZNF398, ZNF423, ZNF473, ZNF496, ZNF578, ZNF589, ZNF697, ZNF829, ZNRF3, ZSCAN26

Column: 12672_2024_1562_MOESM2_ESM.xlsx-Sheet1-Hs_ESC_Assou
Genes (968): AARS1, AASS, ABCE1, ABHD17B, ABRACL, ACTA1, ACTC1, ACTN3, ACVR2B, ADA2, ADAM19, ADAM23, ADCY2, ADD2, ADGRG2, ADGRL2, ADM, ADNP, ADSL, AFP, AGL, AGPS, AK3, AKAP1, AKIRIN1, ALDH7A1, ALPL, AMD1, AMMECR1, ANAPC1, ANK2, ANKHD1, ANKRD10, ANOS1, AP1M2, AP1S2, APBB2, APEX1, API5, ARF3, ARFGEF1, ARHGAP19, ARHGAP45, ARHGAP8, ARL5B, ASPM, ASS1, ATE1, ATIC, ATP1A2, ATP1B3, ATXN7L1, AURKB, AUTS2, AZIN1, B3GAT1, B3GNT7, BAX, BCAT1, BCCIP, BCL2L12, BCOR, BEND3, BICD1, BIRC5, BLM, BMAL2, BMP2K, BMP7, BMPR1A, BOP1, BPTF, BRAF, BRIX1, BRWD1, BST2, BUB1, BUB1B, BUB3, BZW1, C1QBP, CA11, CABLES1, CACHD1, CACNA2D3, CADPS2, CALB1, CALU, CAPRIN2, CARHSP1, CASP3, CBS, CBX3, CBX5, CCAR1, CCKBR, CCL26, CCM2L, CCNA2, CCNB1, CCNC, CCT5, CCT8, CD200, CD24, CD2AP, CD9, CDA, CDC20, CDC25A, CDC6, CDC7, CDCA5, CDCA7, CDH1, CDH6, CDT1, CDYL, CEBPZ, CENPA, CENPE, CENPF, CENPH, CENPK, CENPN, CENPQ, CENPU, CENPV, CEP44, CER1, CHAF1A, CHAF1B, CHD1, CHEK1, CHEK2, CHGA, CHORDC1, CHST4, CHST7, CHST8, CIB2, CISD1, CKAP2, CKAP5, CKS1B, CKS2, CLDN10, CLDN6, CLDN7, CLIC4, CNIH4, CNMD, CNOT11, CNOT7, CNTNAP2, COA7, COBL, COCH, COL18A1, COQ3, COX6A1, COXFA4, CRABP1, CRABP2, CRIPTO, CRKL, CRLF1, CRMP1, CRYM, CSE1L, CSRP2, CST1, CTBP2, CTCF, CTH, CTPS2, CTSC, CTSV, CXADR, CXCL12, CYP26A1, CYP2S1, DARS2, DCAF13, DCLK1, DCP2, DCPH1, DDIAS, DDX18, DDX21, DDX25, DDX46, DEK, DEPDC1B, DESI2, DHFR, DHFR2, DHX29, DHX9, DIAPH2, DIDO1, DKC1, DLAT, DLG3, DLGAP5, DMKN, DNA2, DNAAF2, DNAJB6, DNAJC2, DNMT3A, DNMT3B, DNTTIP2, DPH5, DPP3, DPPA4, DPYSL3, DPYSL5, DSCC1, DSG2, DSP, DTYMK, DUSP16, DUT, E2F5, ECT2, EEF1A1, EEF1E1, EFS, EGLN3, EIF1AX, EIF2S1, EIF3A, EIF3B, EIF3E, EIF3H, EIF4A1, EIF4E, EIF4EBP1, EIF5B, ELOVL6, ENAH, ENHO, ENO2, ENPP1, EOGT, EOMES, EPB41L4B, EPCAM, EPHA1, EPHX3, EPRS1, ERBB2, ESF1, ETV1, ETV4, EXOC2, EXOSC2, EXOSC5, EXOSC7, EXOSC9, EXTL2, F2RL1, FABP5, FAM124A, FAM131B, FANCG, FANCL, FAR2, FARSB, FBXO5, FCHO1, FEN1, FEZ1, FGF13, FGF2, FGFR1, FGFR3, FGFR4, FIGNL1, FKBP1B, FKBP3, FKBP5, FNBP1L, FOXA3, FOXD3, FOXN3, FOXO1, FRAS1, FRAT2, FSD1, FUBP1, FXR1, FZD5, FZD7, G3BP1, G3BP2, GABRA1, GABRA5, GABRB3, GAD1, GAL, GALNT1, GALNT12, GALNT17, GAP43, GART, GCLC, GCSH, GDF3, GEMIN4, GFPT2, GINS2, GINS4, GJA1, GJC1, GLDC, GLI2, GLMN, GLS2, GMFB, GMNN, GNAL, GNG4, GNL2, GNL3, GNPTAB, GPC4, GPM6B, GPR160, GPR19, GPRC5B, GRB14, GRB7, GRPR, GRTP1, GTF2E1, GULP1, GYG2, H2AX, H4C12, HACL1, HAS3, HASPIN, HAUS1, HAUS4, HAUS6, HDAC2, HELLS, HERC5, HESX1, HEY2, HIKESHI, HIP1, HLTF, HMBS, HMGA1, HMGB2, HMGB3, HMGN2, HMMR, HNRNPA1, HNRNPAB, HNRNPL, HNRNPU, HOMER1, HOOK1, HPS3, HSD11B2, HSD17B4, HSP90B1, HSPA14, HSPA4, HSPA8, HSPA9, HSPD1, HSPE1, HTR1D, ICE2, ID1, IDH1, IDO1, IFI30, IFITM1, IGDCC3, IGF2BP1, IGF2BP2, IGF2BP3, IGFBP2, IL17RD, ILF3, IMPA1, IMPA2, IMPDH2, INTS13, INTS2, IPO5, IPO7, IPO9, IQGAP2, IRX2, ITGA6, ITGB5, ITPR3, ITSN1, JADE1, JARID2, JMJD1C, JMY, JPT2, KAT7, KCNK5, KCNN2, KCNQ2, KCNS3, KCTD14, KDM2B, KIF1A, KIF20A, KIF23, KIF2C, KIF4A, KIF5C, KIFC2, KLHL7, KLKB1, KNTC1, KPNA2, KRR1, KRT18, KRT8, KRTCAP3, LAPTM4B, LARGE2, LARP7, LARS1, LARS2, LCK, LDB2, LEFTY1, LEFTY2, LGALS1, LGALS8, LGR4, LIG1, LIN28A, LINGO1, LMNB1, LMNB2, LPAR4, LRIG1, LRP8, LRRC8B, LRRN1, LRTM1, LSM5, LSM6, LSM7, LSR, LUC7L, LUC7L3, LYAR, LYPLA1, M6PR, MAD2L2, MAK16, MAL2, MAN2A1, MAP4K1, MAP7, MARVELD2, MARVELD3, MASTL, MAT2A, MAT2B, MATK, MATR3, MBD2, MCL1, MCM10, MCM2, MCM3, MCM4, MCM5, MCM6, MCM7, MDN1, MED14, MED30, MEGF8, MEST, METAP1, METTL3, METTL8, MFAP2, MFAP3L, MFGE8, MGME1, MGST1, MICB, MIS18A, MIS18BP1, MLLT10, MMP1, MMP25, MND1, MRE11, MRPL1, MRPL11, MRPL12, MRPL15, MRPL37, MRPL42, MRPS30, MRPS9, MRS2, MSH2, MSH6, MT1F, MT1H, MT1X, MTA3, MTARC1, MTF2, MTHFD1, MTHFD2, MTIF2, MYB, MYBL2, MYC, MYCN, MYEF2, MYL7, MYO10, MYO19, MYO5C, MYRIP, NAA15, NAE1, NAMPT, NANOG, NAP1L1, NAP1L2, NAP1L3, NASP, NCAPG2, NCAPH, NDC80, NDUFAF4, NDUFAF7, NECAB1, NECTIN3, NEFL, NFE2L3, NFYB, NIFK, NIPBL, NIPSNAP1, NLGN4X, NLGN4Y, NLN, NLRP2, NME1, NME2, NMRK2, NMU, NOC3L, NOCT, NODAL, NOLC1, NOP10, NOP16, NOP56, NOVA1, NPM1, NPM3, NPTX2, NR2C2AP, NR6A1, NSD1, NTHL1, NTS, NUBP1, NUCKS1, NUCLEOLIN, NUDT1, NUDT15, NUDT21, NUDT5, NUFIP1, NUP107, NUP160, NUP205, NUP35, NUP37, NUP54, NUP62, NUP88, NUSAP1, OAZ2, OBI1, OCLN, OGA, OIP5, OLFM1, ORC1, ORC2, ORC3, OSBPL9, OTX2, PAICS, PAK1, PAK1IP1, PALD1, PANK2, PARP1, PASK, PAWR, PAXIP1, PBX1, PCDH1, PCLAF, PCNA, PDCD2, PDE6G, PDE9A, PDK1, PDPN, PFAS, PFDN4, PFN1, PGK1, PGM1, PHIP, PIAS2, PIF1, PIGW, PIK3CB, PIM1, PIM2, PIPOX, PITPNC1, PITX2, PKD2, PKP4, PLA2G3, PLAAT3, PLCB3, PLCL2, PLK4, PLP1, PLPP1, PLPP2, PLS1, PLS3, PMAIP1, PMEL, PNISR, PNMT, PNN, PODXL, POLA1, POLD1, POLE2, POLR1B, POLR1G, POLR2D, POLR3G, POLR3K, POU2F1, POU5F1, PPAT, PPM1B, PPP1CC, PPP1R16B, PPP1R1A, PPP2R1B, PPP2R2B, PPP6R3, PPTC7, PRDM14, PRDX1, PRDX2, PRIM1, PRIM2, PRKAA2, PRKCB, PRKCI, PRKCQ, PRKDC, PRKX, PRODH, PROM1, PRPF40A, PRPS1, PSIP1, PSMA2, PSMA3, PSME3, PSTK, PTBP1, PTK7, PTPN2, PTPRG, PTPRZ1, PTTG1, PUM3, PUS1, PWP2, PYCR2, RAB3B, RABGAP1L, RAD51, RAD51AP1, RAD54B, RAP1GAP2, RARRES2, RASL11B, RBBP6, RBBP8, RBM14, RBM28, RBM39, RBPJ, RBPMS2, RCC1L, RCC2, RECQL, RET, RFC2, RFC3, RFC4, RFC5, RGMA, RGS17, RIF1, RLIM, RMI1, RNASEH2A, RNF125, RNF138, RNF41, RNMT, ROBO1, ROR1, RPA3, RPF2, RPL12, RPL24, RPL39L, RPL4, RPL6, RPL7, RPLP0, RPRM, RPS19, RPS2, RPS24, RRAS2, RRM1, RRM2, RRP15, RRP1B, RRP9, RRS1, RSL24D1, RUMY1, RUVBL1, SACK1D, SACS, SALL1, SALL2, SALL3, SALL4, SCG3, SCGB3A2, SCLY, SCNN1A, SEC22C, SEMA3A, SEMA4C, SEMA5B, SEMA6A, SENP3, SEPHS1, SERBP1, SERPINB9, SERPINH1, SET, SF3A1, SFRP1, SFRP2, SH2B3, SINHCAF, SIRT1, SKIL, SKP2, SLC13A3, SLC16A1, SLC1A5, SLC25A29, SLC29A1, SLC29A2, SLC2A3, SLC38A1, SLC39A10, SLC3A2, SLC4A11, SLC5A6, SLC6A8, SLC7A3, SLC7A8, SMARCA5, SMC2, SMC6, SMPDL3B, SMS, SNRNP40, SNRPA, SNRPA1, SNRPD2, SNRPD3, SNRPF, SNRPN, SNTB1, SORD, SORL1, SOX11, SOX2, SOX3, SPAG5, SPRY1, SPRY4, SRP72, SRRM1, SRSF1, SRSF11, SRSF7, SS18L2, SSB, SSBP1, ST6GAL1, STC1, STRBP, SUPT16H, SWAP70, SYNC, SYNGR3, SYT6, TACC3, TAF4B, TAF9B, TARS1, TASOR2, TCEA1, TCF7L1, TDRP, TEAD4, TENT5B, TERF1, TET1, TFAM, TFAP2C, TFRC, TGS1, THEMIS2, THOC1, THY1, THYN1, TIA1, TIMP4, TIPIN, TK1, TKT, TMEFF1, TMEM121B, TMEM131L, TMPO, TMX1, TNFRSF8, TNNI3, TNNT1, TNPO1, TNPO3, TOMM40, TOP2A, TOX3, TPD52, TPM1, TPM3, TPX2, TRERF1, TRIM14, TRIM2, TRIM22, TRIM24, TRIM36, TTC19, TTF2, TTK, TUBA4A, TUBB, TUBB6, TXLNG, UACA, UBA2, UBA3, UBE2C, UCHL1, UGGT1, UGP2, UGT8, UNC5D, UNG, UQCRH, USO1, USP1, USP28, USP32, USP44, USP46, USP9X, USP9Y, UTF1, UTP18, UTP20, VANGL2, VBP1, VENTX, VRK1, VRTN, VSNL1, WDHD1, WDR12, WDR3, WDR4, WFDC2, WWC2, XPO1, XRCC5, YBX2, YTHDF2, ZBTB3, ZFP42, ZIC2, ZIC3, ZMYM2, ZNF107, ZNF117, ZNF146, ZNF195, ZNF257, ZNF267, ZNF273, ZNF281, ZNF331, ZNF398, ZNF43, ZNF48, ZNF518A, ZNF567, ZNF589, ZNF614, ZNF638, ZNF770, ZNF93, ZSCAN10, ZSCAN18

Column: 12672_2024_1562_MOESM2_ESM.xlsx-Sheet1-Hs_ESC_Bhattacharya
Genes (84): ACTC1, ARL5B, AURKB, BRIX1, CACHD1, CALU, CCNB1, CCNC, CCT8, CRABP1, CRABP2, CRIPTO, CYP26A1, DDX21, DSG2, EIF4A1, ELOVL6, EPRS1, FABP5, GAL, GDF3, GJA1, GNL3, GSX1, HDAC2, HMGA1, HMGB2, HNRNPAB, HSPA4, IDH1, IFITM1, IMPDH2, JADE1, KIF4A, KPNA2, KRT18, KRT8, LAPTM4B, LDHB, LEFTY1, LIN28A, LRRN1, MAD2L2, MGST1, MTHFD1, MTHFD2, NANOG, NASP, NME2, NPM1, PITX2, PODXL, POU5F1, PPAT, PSIP1, PSMA2, PSMA3, PTTG1, RCC2, RPL24, RPL4, RPL6, RPL7, RPLP0, RPS24, RSL24D1, SACK1D, SEMA6A, SEPHS1, SERPINH1, SET, SFRP2, SLC16A1, SMS, SNRPF, SRSF7, SSB, TK1, TNNT1, TPX2, TUBB, ZNF117, ZNF257, ZNF43

Column: 12672_2024_1562_MOESM2_ESM.xlsx-Sheet1-Hs_ESC_Sato
Genes (17): AK3, DPPA4, DUSP6, FAM162A, FRAT2, GAL, LEFTY1, MYO10, PLP1, POLR3G, POU5F1, PROM1, PSIP1, RNF138, SEPHS1, VRK1, VSNL1

Column: 12672_2024_1562_MOESM2_ESM.xlsx-Sheet1-Hs_ESC_Skottman
Genes (52): ACVR2B, AFP, B3GALT5, CBL, CD24, CD9, CRIPTO, DMKN, DNMT3B, DPPA4, FAM124A, FAM199X, FOXD3, FOXH1, G2E3, GATA6, GDF3, GJA1, HAND1, IL6ST, LEFTY1, LIFR, LIN28A, MAN2A1, MARVELD2, MGST1, NANOG, NANOS1, NDUFAF7, NT5DC1, PODXL, POU5F1, PUM1, PUM2, RESF1, RFWD3, SOX1, SOX17, SOX2, STAT3, TCF3, TENT5B, TERF1, TRIM71, TRMT1, TRMT13, UFM1, UGP2, UGT8, USP44, ZFP42, ZIK1

Column: 12672_2024_1562_MOESM2_ESM.xlsx-Sheet1-Hs_ESC_Wong
Genes (323): ABCB7, ACAD8, ADH5, ADSL, ALDH7A1, ALDOC, AMOTL2, ANP32E, APEX1, ATP5PF, ATP5PO, AURKA, AURKB, BANF1, BAX, BCAT1, BIRC5, BLM, BRIX1, BTF3, BUB1, BUB1B, BUB3, CBX3, CCNA2, CCNB2, CCNC, CCND1, CCND2, CCNF, CCT5, CDC20, CDC34, CDC6, CDC7, CDCA3, CDCA5, CDCA7, CDCA8, CDK4, CDKN1C, CDKN3, CHAF1A, CHEK1, CHEK2, CISD1, CKAP2, CKS1B, CKS2, CLPP, COQ3, COX5B, CRABP2, CSE1L, CSRP2, CTNNA1, CTSC, CYCS, DAP3, DARS2, DBF4, DDX18, DEK, DHX9, DLAT, DLGAP5, DNMT1, DPP3, DTYMK, E2F3, EBNA1BP2, ECHS1, EEF1E1, EEF2, EIF2S2, EIF2S3, EIF3A, EIF3I, EIF3K, EIF3L, EIF4A1, EIF4B, EIF4EBP1, EIF6, ELOVL6, EMC8, ENO1, ERP29, ETFA, EXO1, EXOSC7, FARSA, FBL, FDPS, FGFR1, FH, G3BP1, GART, GEMIN6, GJA1, GLDC, GLO1, GMNN, GNA14, GNL3, GNPDA1, GSPT2, GTSE1, HADH, HAT1, HAUS1, HDAC1, HELLS, HMGB2, HMGN5, HNRNPA1, HNRNPAB, HNRNPK, HNRNPL, HSPA14, HSPA9, HSPE1, IARS1, IPO9, JPT1, KGD4, KIF11, KIF20A, KIF22, KIF23, KIF4A, KPNA2, KPNA6, KRAS, LMNB1, LSM10, LSM2, LSM4, LSM5, LYPLA1, MAD2L1, MAPK13, MCM2, MCM3, MCM4, MCM5, MCM7, MID1IP1, MRPL11, MRPL12, MRPL13, MRPL15, MRPL16, MRPL37, MRPL39, MRPL4, MRPS17, MRPS18B, MRPS2, MRPS28, MRPS30, MRTO4, MSH2, MTF2, MTHFD2, MYBL2, MYC, NAP1L1, NASP, NCAPD2, NCAPH, NCBP2, NDC80, NDUFA11, NDUFA9, NDUFAB1, NDUFB10, NDUFB7, NDUFB8, NDUFS2, NEK2, NHP2, NIFK, NIP7, NIPSNAP1, NLN, NME2, NME4, NONO, NOP10, NOP2, NT5DC2, NTHL1, NUCLEOLIN, NUP107, NUSAP1, ORC1, OTX2, PA2G4, PABPC1, PARP1, PCNA, PDCD2, PDHA1, PDIA4, PDPN, PHB1, PHC1, PHF5A, PIPOX, PLK1, PLK4, POLD1, POLE2, POLR2F, POLR3K, POP7, PPM1G, PPP4C, PRDX1, PRIM1, PRIM2, PRMT1, PROM1, PRPS1, PSMA5, PSMA7, PSMB5, PSMB6, PSMD14, PSME3, PUS1, RAB34, RACGAP1, RAD18, RAD23B, RCC1, RCC2, RCN2, RFC3, RNPS1, RPA2, RPA3, RPL10A, RPL13, RPL22, RPL27A, RPP40, RPS12, RPS16, RPS19, RPS23, RPS27, RPS3, RPS5, RPS8, RPSA, RRM1, RRM2, RUVBL1, RUVBL2, SDHC, SDHD, SEPHS2, SERPINH1, SET, SINHCAF, SLC16A1, SLC25A5, SLC2A1, SMC2, SMC4, SNRNP40, SNRPA, SNRPA1, SNRPD1, SNX5, SOX2, SPAG5, SQLE, SRSF10, SS18, SSB, STIP1, STOML2, SUMO1, TCF19, TCF7L1, TCOF1, TEAD2, TERF1, TGIF2, THOC3, TIMCC, TIMM13, TIMM44, TIMM8A, TIMM8B, TMEFF1, TOP2A, TP53, TRIP13, TRIP6, TTK, U2AF1, UBE2G1, UBE2V2, UGDH, UQCR11, UQCRH, UTP18, VBP1, VRK1, WBP11, WDHD1, WDR77, WEE1, XPO1, XRCC5, YAP1, YY1, ZIC3, ZNF22

Column: 12672_2024_1562_MOESM2_ESM.xlsx-Sheet1-Hs_HSC_MSC_NSC_ESC_Huang
Genes (18): ADGRA3, AIG1, BEX1, CARMIL1, CCDC34, CD200, CEP70, CLGN, CRISPLD1, DHFR, EPDR1, IFT81, KDM5B, LAPTM4B, MAGED4, MBOAT2, MEST, NAP1L3

Column: 12672_2024_1562_MOESM2_ESM.xlsx-Sheet1-Hs_HSC_MSC_NSC_Huang
Genes (113): ACY1, ADGRA3, AHI1, AIG1, ALDH18A1, ANGPT1, ANKRD10, ATP2C1, B3GALNT1, BAALC, BBX, BEX1, BIVM, CARMIL1, CCDC34, CD200, CEP70, CHCHD3, CLGN, CMTM4, CRISPLD1, CUTA, CXXC5, DHFR, DPY19L3, DRC8, DSCC1, DUT, DVL3, EHBP1, EIF4E, ELN, EPDR1, EPM2AIP1, FZD7, GOLGB1, GOPC, GPAM, GSTA4, GSTM1, GTF2H2, HELLS, HSPD1, IFT81, IPO5, KDM5B, LAPTM4B, LGALS3BP, LRP6, MAGED4, MAP3K20, MBOAT2, MEIS1, MEST, MICU3, MMUT, MNS1, NAP1L3, NAP1L5, NDN, NEK1, NENF, NRIP1, NSD2, NUCKS1, OBSL1, PAICS, PAPSS1, PBX1, PDE1A, PHGDH, PHYH, PIGF, PKD2, PKP4, PLEKHA5, PNN, PPIL4, PRDM16, PTPN11, RAB7B, RBBP8, RHOBTB3, RLIM, ROBO1, RTL6, RXYLT1, SEH1L, SELENOP, SERPING1, SLC2A10, SMAD5, SPAG9, SV2A, TBL1XR1, TIMP3, TMEM9, TP53BP1, TPR, TRO, TSC22D1, TSLIG3A, TSPYL5, UTP20, ZMYM4, ZNF135, ZNF326, ZNF334, ZNF410, ZNF470, ZNF667, ZNF70, ZNF85

Column: 12672_2024_1562_MOESM2_ESM.xlsx-Sheet1-Hs_HSC_Huang
Genes (89): ABCA13, ADGRG6, AGBL3, ANGPT1, ANKRD10, ANKRD28, AREG, ATP8B4, B4GALT6, BAALC, BEND4, BSPRY, C1QTNF4, CD34, CDCA7, CDK6, CHRDL1, CHST13, COL24A1, CPXM1, CRHBP, CRISPLD1, DDX17, DEPTOR, DLK1, DNMT3B, DPPA4, DPY19L2, DSG2, DYNLT5, ETV6, FLT3, GATA2, GNA15, GUCY1A1, HBG1, HLF, HOXA9, HTR1F, IGLL1, ITGA9, KIT, LAPTM4B, LMO2, LUC7L2, MAP7, MBOAT1, MCTP2, MEIS1, MEST, METTL3, MLLT3, MPL, MPO, MPPED2, MSI2, MSRB3, MYB, MYCN, MYO5C, NAP1L3, NPR3, P2RY1, PAN3, PDE1A, PDZD2, PPM1H, PROM1, PTPRD, RAPGEF2, RIPOR3, RRAGD, SAMD13, SCD5, SCN3A, SLC22A16, SLC25A27, SLC2A5, SLITRK4, SOCS2, SPINK2, SSBP2, STARD9, STT3B, TARDBP, VWDE, WDR49, ZNF711, ZNRF1

Column: 12672_2024_1562_MOESM2_ESM.xlsx-Sheet1-Hs_HSC_Novershtern
Genes (822): AAMDC, AAR2, AASS, ABCC1, ABCG1, ABHD10, ACACA, ACADM, ACKR3, ACOT13, ACP6, ACTR8, ADA, ADCY3, ADGRA2, ADGRA3, ADGRG1, ADGRG6, ADH5, ADO, ADPRM, AGPS, AHCY, AHCYL2, AK2, AKR1A1, AKR1C3, AKR7A2, ALCAM, ALDH18A1, ALDH1A1, ALDH7A1, ALG3, ALG9, AMACR, ANAPC13, ANGEL1, ANGPT1, ANKMY2, ANKRD28, ANKRD46, ANKRD6, ANKS1A, AP4M1, APEX1, APIP, APTX, AREG, ARHGAP22, ARHGAP29, ARHGAP32, ARHGAP33, ARHGAP5, ARHGEF17, ARL2, ARL3, ARMCX1, ASAP2, ASB13, ASB9, ASPH, ATP1B1, ATP2C1, ATP5MC2, ATP6V0A2, ATP7B, ATP8B4, ATP9A, ATXN10, ATXN7L3B, AVEN, B3GNT2, B4GALT6, BAALC, BACE1, BAHCC1, BBS10, BCAT1, BCKDHB, BCL11A, BCL2L2, BCL9, BCORL1, BEX1, BEX3, BEX4, BICD1, BLMH, BMAL2, BSPRY, BST2, BTBD3, BTBD8, BZW2, C10orf95, C11orf71, C1QBP, C1QTNF3, C1orf216, C1orf54, C2CD2, C2orf68, CACNB2, CALCRL, CAND2, CANT1, CAPRIN1, CARMIL1, CASP2, CAVIN1, CBFA2T3, CCDC121, CCDC6, CCNB1IP1, CCND2, CCNG1, CCT2, CCT6B, CD164, CD200, CD34, CD99, CDC42BPA, CDCP1, CDH2, CDK2AP1, CDK4, CDK6, CENPO, CEP170, CEP41, CEP70, CEP83, CERS6, CETN3, CFAP298, CFH, CHRDL1, CLCC1, CLDN10, CLGN, CLNS1A, COA3, COL4A5, COL5A1, COQ7, COX11, COX15, CPA3, CPLANE1, CPT1A, CRELD1, CRHBP, CRIM1, CRYGD, CSTF2T, CTDSPL, CTNNA2, CTPS2, CXCL10, CXCL3, CYFIP1, CYP51A1, CYTL1, DACH1, DAPK1, DBN1, DCTPP1, DDAH1, DDAH2, DDT, DENR, DEPTOR, DHCR24, DHRS4, DKC1, DLG4, DMAC2, DNAJC12, DNAL4, DNMT3B, DNPH1, DOCK1, DOK4, DPF2, DPPA4, DPY19L4, DPYSL3, DRAM1, DSG2, DST, DUSP10, DUSP14, DYNC2I1, DYNC2LI1, E2F6, ECI2, EEF1AKMT3, EFHC2, EGLN3, EGR3, EHBP1, EHD2, EHHADH, EI24, EID1, EIF2D, EIF6, ELK3, ELMO1, EMCN, EMID1, EMP1, ENO1, EOGT, EPHB4, ERCC1, ERCC8, EREG, ERG, ERG28, ERGIC3, ERLIN1, ERLIN2, ERMP1, ESD, ESR1, ESRRG, ETS2, ETV5, ETV6, EXD2, EXOSC4, EXT2, EXTL2, F2R, F2RL1, FABP5, FADS1, FAHD2A, FAIM, FAM117A, FAM124B, FAM216A, FAM234B, FANCF, FANCL, FARP1, FAT4, FBN1, FBXO11, FGGY, FHL1, FKBP4, FKBP9, FLNB, FLT1, FLT3, FNBP1L, FOCAD, FPGS, FRMD4B, FSCN1, FSTL1, FUBP1, FXR1, FXYD6, FZD6, FZD7, G6PC3, GAB2, GABPB1, GALNT2, GALNT7, GANAB, GAR1, GATA2, GATM, GBE1, GCNT1, GCSH, GFRA1, GGCT, GGH, GLCE, GMPR2, GNA15, GNAI1, GNG11, GPATCH2L, GPATCH4, GPM6B, GPRASP3, GPSM2, GRB10, GRHPR, GSPT2, GSTA4, GSTM5, GSTP1, GTF2H5, GTF2I, GUCY1A1, GUCY1B1, GYG2, H1-10, H1-3, H2AC11, H2AC18, H2AC19, H2AC8, H2AJ, H2AZ2, H2BC12, H2BC5, H3C4, H4C5, HACD1, HACD3, HADH, HDGFL3, HHAT, HHEX, HIBCH, HINT1, HLF, HMGA1, HMGA2, HMGB3, HMGCR, HMGCS1, HNRNPAB, HOPX, HOXA10, HOXA2, HOXA4, HOXA5, HOXA9, HOXB5, HPF1, HPGD, HPRT1, HSD17B12, HSD17B8, HSDL2, HSP90AB1, HSPB1, HTR1F, HYI, ICA1, IFT46, IFT70A, IFT81, IGF1R, IGFBP7, IGLL1, IL12RB2, IL18, IL1B, IMPA2, IMPACT, IMPDH2, ING4, INTS13, IPO5, IPO7, IQGAP2, ISOC1, ISYNA1, ITGA9, ITGAV, ITM2C, JADE3, JAKMIP2, JCAD, JPT2, JRKL, JUP, KANK1, KATNBL1, KCNJ16, KCTD3, KDM1A, KDM5B, KIAA0753, KIT, KLHL23, KLHL3, KLHL9, LAMC1, LAMP2, LAPTM4B, LDAF1, LDB2, LDLR, LDLRAD4, LGALS9, LHFPL6, LIMA1, LIMCH1, LMAN2L, LOX, LRBA, LRP12, LRRC1, LRRC41, LSM2, LSM5, LUZP1, LXN, LYRM1, LYRM4, LZTFL1, MAB21L2, MACROH2A1, MAGED2, MAGEF1, MAGI2, MANEA, MANSC1, MAP4K3, MAP7, MAP7D3, MAT2A, MBOAT7, MCFD2, MCTP1, MDH2, ME3, MECOM, MED20, MEIS1, MERTK, MEST, METTL13, MFAP1, MGMT, MGST2, MIF, MIS18A, MLC1, MLF2, MLLT3, MMRN1, MMUT, MN1, MPDZ, MPG, MPL, MPPED2, MPV17, MPZL1, MPZL2, MREG, MRPL15, MRPL16, MRPL57, MRPS18A, MRPS18C, MRPS27, MRPS28, MRPS33, MRS2, MSH6, MSRA, MSRB2, MTF2, MTHFD2L, MTMR2, MYB, MYCN, MYCT1, MYH10, MYL6B, MYO15B, MYO18A, MYO5C, MYOZ3, NAALAD2, NANOG, NAP1L3, NASP, NBEA, NBL1, NDN, NDUFAF1, NDUFS4, NEDD4, NEK3, NENF, NF1, NFE2L3, NFYB, NHP2, NIPSNAP1, NME1, NME2, NME7, NOTCH1, NOTCH3, NPM3, NPR3, NPTX2, NQO1, NR1H3, NREP, NRIP1, NT5C2, NUDT11, NUFIP1, NUP62CL, NYNRIN, OBSL1, OCRL, OR5T2, ORAI3, OSBPL1A, P2RX1, PAFAH1B3, PAICS, PAIP1, PALS1, PAQR3, PAWR, PBX1, PCCA, PDE1A, PDGFC, PDGFD, PDZD2, PEX11A, PEX12, PFAS, PFN2, PGAP1, PGAP2, PGRMC1, PHB1, PHB2, PHGDH, PHLPP1, PHTF1, PHYH, PIGF, PIGN, PIGP, PIK3R3, PINLYP, PIP4K2B, PKD2, PKP4, PLA2G4A, PLAG1, PLAGL1, PLCB1, PLCB4, PLCH1, PLCXD1, PLEKHA5, PLK2, PLOD2, PLS1, PLS3, PLSCR4, PLXND1, PML, POGLUT2, POLD2, POLR3D, POLR3G, PON2, PPAT, PPFIBP1, PPIP5K1, PPM1F, PPM1H, PPP1R26, PPP2R3A, PRDX1, PRDX4, PRKCI, PRKCSH, PRMT5, PROM1, PRRG1, PRSS2, PRSS3, PSMA6, PTPN11, PTPRD, PUS7L, PXDN, RAB13, RAB38, RAB40B, RABGAP1, RALA, RBM12B, RBM7, RBMX, RBPMS, RCBTB1, RCN1, RDX, REC8, REPIN1, RERE, RHOBTB1, RHOBTB3, RIPK2, RMND1, RNF144A, RNF2, RNF8, ROBO1, ROBO3, RPGRIP1L, RPL10L, RPL41, RPP40, RPRD1A, RRAGD, RSL1D1, RSL24D1, RXYLT1, SALL2, SATL1, SC5D, SCARB2, SCARF1, SCCPDH, SCD, SCHIP1, SCMH1, SCML2, SCN3A, SCN9A, SDCCAG8, SDHAF3, SEC63, SELENOP, SEMA6A, SEPHS1, SERF1B, SERPINB6, SERPINE2, SERPING1, SERPINI2, SH3BGR, SH3BP4, SIRT5, SLC19A2, SLC25A13, SLC2A10, SLC2A5, SLC35F2, SLC35G2, SLC39A14, SLC39A8, SLC7A8, SMAD1, SMARCA1, SMARCA2, SMARCC1, SMIM8, SMYD3, SNRPD1, SNRPF, SOCS2, SOCS5, SOX12, SOX4, SPAG16, SPART, SPATS2, SPATS2L, SPIDR, SPIN1, SPIN2B, SPINK2, SPP1, SPRED2, SPRY1, SPRY2, SPTLC2, SQLE, SRBD1, SRI, SSBP2, ST3GAL6, STAC, STAT5A, STAU2, STK32B, STMN1, STON1, STX3, SUOX, SYNGR1, SYPL1, TAOK3, TARBP1, TARS1, TBC1D16, TBC1D8B, TCAF1, TCEAL1, TCEAL4, TCEAL9, TCF12, TCF7L2, TEK, TESMIN, TEX30, TFEC, TFPI, TGIF2, THG1L, THSD7A, THYN1, TIE1, TIMM9, TM4SF1, TM7SF3, TMED3, TMEFF1, TMEM135, TMEM220, TMEM254, TMEM38B, TMEM45A, TMEM97, TMSB15B, TNFRSF1A, TNFRSF21, TNFSF4, TNRC18, TNS3, TOGARAM1, TOM1L1, TOMM34, TOX, TP53BP1, TP53I3, TPD52L1, TPRKB, TRAF3IP2, TRAPPC6A, TRIM16, TRIM24, TRIM32, TRIM5, TRIM68, TRIP6, TRMT112, TRPV1, TSC22D1, TSPAN2, TSPAN3, TSPYL4, TSPYL5, TTC28, TUBGCP4, TXN, TXN2, TXNRD3, UBE2E1, UBE2E3, UCHL1, UCK2, UFC1, UNC119B, UNC13B, UNG, UQCRB, USE1, USP22, USP39, VASH2, VAV3, VGLL4, VPS35L, VPS8, VRK2, VWA5A, WASF1, WDCP, WDR5B, WWOX, XBP1, YWHAE, ZBED4, ZBED8, ZDHHC4, ZFAND1, ZFTA, ZKSCAN1, ZKSCAN4, ZKSCAN7, ZMIZ1, ZMYM3, ZNF184, ZNF189, ZNF219, ZNF22, ZNF232, ZNF248, ZNF281, ZNF423, ZNF444, ZNF470, ZNF529, ZNF606, ZNF609, ZNF629, ZNF654, ZNF671, ZNF710, ZNF835, ZSCAN26, ZSCAN31, ZSCAN9

Column: 12672_2024_1562_MOESM2_ESM.xlsx-Sheet1-Hs_HSC_Toren
Genes (101): ADAM28, AKR1C3, ALDH1A1, ANGPT1, ANKRD6, ARHGAP22, ATP9A, B4GALT6, BAALC, BEX3, BSPRY, BTBD3, CACNB2, CCNB1IP1, CD34, CLGN, CPA3, CRHBP, CRYGD, DDAH2, DEPTOR, DNMT3B, DPPA4, DPYSL3, DSG2, EFHC1, EGFL7, EHD2, ERG, EXTL2, F2RL1, FANCL, FBN1, FHL1, FLT3, FSTL1, GATA2, GNAI1, GUCY1A1, HACD1, HLF, HMGA2, HOXA10, HOXA5, HOXA9, HSPB1, IGLL1, IL12RB2, IL18, IMPDH2, ISYNA1, ITM2C, JADE3, KIT, KRT18, LAPTM4B, MAP7, MDK, ME3, MECOM, MEIS1, MEST, MLLT3, MPL, MYB, MYCN, MYH10, MYO5C, NAP1L3, NDN, NPDC1, NPR3, NPTX2, NREP, NRIP1, NUDT11, NYNRIN, PAWR, PKD2, PLCB4, PLOD2, PLS3, PLSCR4, POGLUT2, PROM1, RBPMS, SCHIP1, SELENOP, SERPINE2, SERPING1, SH3BP4, SOCS2, SPINK2, SSBP2, SV2A, TARBP1, TFPI, THSD1, TNFSF4, TRIP6, TXNRD3

Column: 12672_2024_1562_MOESM2_ESM.xlsx-Sheet1-Hs_MSC_Huang
Genes (59): ADAM12, ADAMTS1, ADAMTS5, ALDH1A3, CDH11, CEMIP, COL12A1, COL1A1, COL1A2, COL3A1, COL6A1, COL6A2, COL6A3, CXCL12, CYP1B1, DCN, ENPP2, FGF2, FOXD1, FST, GALNT5, GATA6, GLT8D2, GREM1, HAS1, HAS2, HMCN1, HOXC6, IGFBP3, IL1R1, ISLR, ITGBL1, LOXL1, LUM, NID2, OLFML3, PAPPA, PDGFRA, PDZRN3, PENK, PITX2, PLPP3, POSTN, PPP4R2, PRR16, PRRX1, RARRES1, SLC16A4, SNAI2, SOX9, STC2, SULF1, TAGLN, THBS2, TNC, TRHDE, TWIST1, VGLL3, WNT5A

Column: 12672_2024_1562_MOESM2_ESM.xlsx-Sheet1-Hs_MaSC_Pece
Genes (284): ABHD6, ACER3, ACTG1, AK1, AK2, AKR1C1, AKR1C2, ANKH, ANKRD10, ANP32E, APOE, APP, ARHGAP32, ARHGEF2, ARMC8, ATP5F1E, ATP5ME, ATP5MG, BAG3, BBLN, BGN, BPNT2, BTF3L4, CA12, CALD1, CALM1, CBX3, CCL5, CCNL1, CDC16, CDC42SE2, CDC5L, CEBPD, CHN1, CLTB, CLU, CNEP1R1, CNOT8, CNP, CNPPD1, COG6, COL6A1, COX4I1, COX6C, COX7A2, CSTB, CTSO, CTSZ, CUL3, DCTD, DDR1, DDT, DDX24, DDX3X, DEGS1, DENND4C, DERL1, DESI2, DLL1, DNM1, DNM3, DUSP7, DYNLL1, EBF1, ECHDC1, EDF1, EEF1D, EHD4, EIF3K, EMP1, EPB41L3, EPS15, EPS8L2, F11R, FAP, FAT3, FAU, FGFR1OP2, FHL1, FN1, FYRD1, GABBR1, GAPDH, GDI2, GLUD1, GNG2, GNPTAB, GOLGA8B, GPRASP1, GUCD1, GUCY1B1, HEY1, HINT1, HINT3, IDI1, IGDCC4, IL4R, INHBC, ITGB1, JAG1, JAK1, JMJD1C, KARS1, KAT8, KIFAP3, KITLG, KLF12, KLHL28, KPNB1, KRT14, KRT16, KRT17, KRT6B, KRT8, LAMB3, LAMC1, LAMTOR2, LUM, MAML2, MANBA, MAP1LC3B, MGP, MMP14, MT1E, MT1F, MT1G, MT1H, MT1X, MT2A, NACA, NASP, NBPF14, NBPF15, NCBP3, NDP, NDUFA11, NDUFA6, NDUFB2, NDUFS5, NEMF, NFIB, NID1, NKTR, NOP53, NREP, NSMAF, P4HB, PALM2AKAP2, PANK3, PCDH18, PCDHB10, PCM1, PDIA3, PERP, PET100, PKP1, PNISR, PPIA, PRDX2, PTMA, PUM2, PURB, QNG1, RAB2B, RABEP1, RALA, RASA1, RBIS, RC3H2, REXO2, RGS17, RNF146, RO60, RPL10A, RPL13, RPL13A, RPL15, RPL18A, RPL22, RPL23A, RPL24, RPL27A, RPL28, RPL35A, RPL36AL, RPL39, RPL41, RPL7A, RPL8, RPLP1, RPLP2, RPP14, RPS10, RPS12, RPS13, RPS14, RPS16, RPS18, RPS19, RPS19BP1, RPS20, RPS25, RPS29, RPS3, RPS7, RPSA, RUFY3, RUSC1, S100A2, SAT1, SCAF4, SEC22B, SEC61G, SEC63, SELENOH, SERPINA3, SERPINB5, SFPQ, SHQ1, SLC24A2, SLC25A37, SLC30A7, SLC41A2, SLC7A6, SMARCA4, SNED1, SNRPE, SOCS3, SOD2, SOX4, SPON1, SPTBN1, SQLE, SRSF3, SRSF7, STK35, STX2, TALDO1, TBCA, TCF7L2, TIA1, TICAM2, TIMM23, TIMM8B, TM9SF2, TMA7, TMEM230, TMSB10, TNRC6A, TPM4, TRAPPC5, TRIM27, TRIO, TRPC1, TRPM7, TSC22D1, TUBA4A, TUBB3, TUBB4B, TUG1, TXN, TXNIP, UBA52, UBE2K, UBL3, UBL5, UBR5, UQCR11, UQCRB, URI1, VCAM1, VCAN, VMP1, WASF3, WFS1, XRCC5, XRN2, YAF2, YEATS2, ZBTB1, ZCCHC9, ZDHHC6, ZKSCAN1, ZNF470
